Paper: PMC7214666
Gene lists read by software from the paper's tables and supplementary files (Rummagene). Names were converted to human gene symbols, whatever the organism studied; row order is not kept.

Column: SCT3-9-661-s005.docx-0-Gene
Caption: Appendix S1: Supporting Information  Click here for additional data file
Genes (8): EGR1, HPRT1, KLF6, MMP9, TIMP1, TIMP2, TIMP3, TIMP4
